Paper: PMC11864256
Gene lists read by software from the paper's tables and supplementary files (Rummagene). Names were converted to human gene symbols, whatever the organism studied; row order is not kept.

Column: sj-docx-1-alr-10.1177_25424823251317177.docx-12-Gene
Genes (36): ACTR3B, ADIPOQ, ADRA2B, AGO2, AHR, ALDOA, ANKRD65, AR, ARRB1, ASTN2, ASXL2, BACE2, BBS5, BCL11B, BCL2L1, CABP4, CACNB1, CBS, CD46, CD68, CDK4, CDK6, CEP104, CERT1, CHD7, CLDN1, CNTLN, DCX, DHDDS, EN2, EPN2, ERN1, FADS1, FBXO45, FGF2, FGFR1

Column: sj-docx-1-alr-10.1177_25424823251317177.docx-12-Gene_1
Genes (36): FKBP5, FOXC1, FTO, GABRG2, GAN, GGCX, GIGYF1, GNAI3, GRIN2B, GSN, HIVEP3, HNRNPC, IGF1, IQSEC2, KMT2D, LLGL1, LRAT, LSM2, MACROD2, METTL14, METTL16, MOCOS, MTMR10, MYH14, MYO5A, NEXMIF, NOVA2, OCRL, PER2, PEX6, PITPNM3, PKD1, PKHD1, PNPLA6, POMGNT1, POU5F1

Column: sj-docx-1-alr-10.1177_25424823251317177.docx-12-Gene_2
Genes (36): PRAMEF15, PRAMEF9, QPRT, RARA, RPH3A, RUNX1, SAMD7, SEC63, SERPINA1, SETD1A, SHANK2, SHH, SIX3, SLC7A5, SMC1A, SNU13, SOD2, SORD, STX1A, TBR1, TCN2, THRB, TNRC6B, TP53, TPM3, TRPM6, TTC21B, TTR, TYRO3, UBL4A, UBN2, USH1G, VCAN, WT1, ZNF451, ZNF644
